Gene lists read by software from the paper's tables and supplementary files (Rummagene). Names were converted to human gene symbols, whatever the organism studied; row order is not kept.

Genes (285): SLAMF9, PTGFR, ACKR5, CH25H, S100A8, FCN3, CD22, ACTN2, RTKN2, COLEC12, RARRES1, SCGB1D2, AQP8, ATP6V0D2, APBA2, CCL14, XCL2, CNOT6L, VCX3A, KIF14, CXCL13, CD5L, CD1E, PAGE5, RAB42, NAT2, CIBAR2, CR1, TM4SF18, SPC24, SLC3A1, SPIC, SAMD3, HTR1D, CCL13, GPR84, FLT3, TREM1, CYP1A2, SERPINA7, SMIM22, OTOA, MKI67, CRHBP, ALDH3A1, GPR171, DERL3, TMEM26, PGR, FCN2, HHIPL2, KLRF1, SPP1, APOBEC3A, KIF1A, FXYD2, UHRF1, TREM2, EBF1, STAB2, SLC22A11, VCX2, RCAN3, PCLAF, BATF, MPZL3, GAL3ST4, MT1G, CEP55, LIFR, EREG, S100A9, KCNAB1, TNFAIP6, BCL2L14, ACE, VCX3B, BMPER, TOP2A, AGR2, KLRD1, RNASE1, CD160, CLEC1B, ODAM, FMN2, SYTL3, SLC26A3, GPR157, ENPP2, OLFML3, FCGR1A, ICA1, C6orf52, CCL5, BANK1, NIBAN3, SLC22A31, SLC11A1, PBX4, GZMH, NAT8, VPREB3, ADIRF, SERTAD4, CD300E, LAYN, CCSER1, VCAN, C12orf56, CYP2D6, DKK4, CXCL10, HGF, DUSP4, S100A12, IGSF21, TACSTD2, NPY1R, KIF15, TNFRSF13C, PPM1J, MMP12, TEX13C, THRSP, LAIR2, TIMD4, CKB, CD209, HPGDS, PGAP1, CXCR5, KLRG1, PSG9, NPFFR2, REG1A, FGFBP2, CXCL12, LIPH, CLEC9A, TCHH, CD19, FCN1, EPCAM, IL20RA, EOMES, PADI2, FCRLA, FGFR2, CCR6, CD40LG, RAB7B, PLAU, BHLHE41, TFDP3, TINAG, SAA2, PI3, TRAT1, OLR1, FCRL2, GTSE1, WDFY4, SLCO1B3, CDCA5, DHRS2, CTTN, GXYLT2, KIF2C, COXFA4L2, PDZK1IP1, BCL11B, LILRB5, GABRB3, CD79A, FKBP4, HSD3B1, FGF19, TNFRSF4, ANGPTL8, ITLN1, P2RY13, CLEC4G, FMO1, TNFRSF18, IDO1, RXRG, PTCRA, IL7R, MARCO, CPLX2, SIGLEC11, MS4A1, GZMK, SUCNR1, ACOX2, SLC16A9, PTPRT, IL13RA2, CTLA4, TNFRSF17, PAPPA2, GSTA3, LDLRAD1, CXCL11, SDC3, TYMS, IGLL5, GFRA2, CLEC4M, AURKB, GNMT, RELB, SLCO5A1, PGAM2, HJURP, TTC36, JCHAIN, OIT3, RGL1, XCR1, KIF11, CHCHD6, CHI3L1, CDCA2, C1QL1, CXCL9, FABP6, CCL18, PIMREG, MTMR7, HGFAC, SHBG, KCNJ5, SLC16A12, ANO2, GABRA2, PRSS3, LPAR2, S1PR4, RRM2, KDR, NDST3, KCNMA1, DNMT3L, C1QTNF12, LPA, CLNK, MZB1, NEGR1, GSDMC, FOXP3, LOC102723407, HAMP, F13A1, CXCL1, PRF1, CCR7, CD1C, FCRL6, IDO2, S1PR5, LPL, UROC1, MGAT4C, SIGLEC1, WFDC2, NFATC1, FCRL1, BLK, TFPI2, DLGAP5, ASF1B, IGSF6, MMP9, NTS, IRX3, PPY, CYP3A7-CYP3A51P, DPEP1, GZMM, SIGLEC12, FCER1A, TNFRSF13B, NAV3
Column: DataSheet1.csv--gene

Genes (355): E2F2, FER1L6, FUT2, SMC1B, EME1, CCNB1, GABRQ, TCF19, IGF2BP1, B4GALNT1, ATP6V0D2, IQGAP3, GPRIN1, AURKA, CENPI, SPATA21, CLEC2L, RIBC2, SEZ6, FBXW10, SEMA5B, CDC6, HAGHL, COX7B2, LDLRAD1, CDC25C, KIF18B, CDT1, MMP12, RNFT2, RDM1, TOP2A, MYCN, RASD2, COCH, CDCA2, UBE2C, CST1, COL2A1, PLXDC1, BUB1, H2AC13, SGO1, VASH2, CA12, TRIM45, ELFN2, HOXC9, CENPF, SP6, TCF15, MAPK8IP2, HIGD1B, BAIAP2L2, DNAJC6, HMMR, NPFFR2, KIF4A, SLCO1C1, RAD51, SHCBP1, GAD1, REG3A, GABRR3, MIOX, HHIPL2, MUC13, VSIG1, UBE2T, PTTG1, OLFML2A, COL7A1, OSR2, TRAIP, ZIC2, IBSP, CENPM, GJC1, PLVAP, GABBR2, SAPCD2, KIFC1, CTHRC1, C20orf204, MESP2, TP73, MYBL2, ARHGEF39, OR51E1, PNCK, ODAM, CABYR, WNT3A, CCDC187, CLCNKA, SIX2, MAGEA6, CYP19A1, OTX1, ZIC5, S100P, CCL25, PRC1, STMND1, CENPA, CELSR3, ASPM, CBX2, RUMY4, SPINK1, HASPIN, CPLX2, CDKN3, BICDL1, GINS1, TM4SF20, PIF1, SSUH2, PGC, XRCC2, C1QL4, C5orf46, GLDN, DQX1, PDIA2, B4GALNT2, GNG4, EBF2, MCM10, GPC3, SLC26A6, PLK1, SPC25, RTKN2, GPC2, ASF1B, GABRD, TEDC2, ACAN, TTK, FIBCD1, E2F1, MDK, AQP8, CLSPN, DLX5, KCNU1, SPATC1L, SPINK5, CCNB2, NCAPH, E2F7, FSTL4, BIRC5, TRIM71, PLPPR4, EPHX4, CCNE1, MEP1A, PPP1R14D, DLGAP5, CDCA7, MYBPC1, FAP, PCLAF, ERFE, DCAF4L2, TGM3, PRRX1, TRIP13, EGFL6, COX4I2, MAGEA1, CCNA2, WNK4, ORC1, SKA3, APLN, MAGEA12, CPXM1, ACTL8, MAGEC2, COL15A1, ARHGAP11A, CREG2, GCNT3, CHGA, DEPDC1, REG1A, CTSV, MND1, NOX4, MAFA, LHX4, PRAME, CSAG1, LYPD8, FDCSP, GSDMC, PMFBP1, TINAG, H4C8, BFSP2, PIMREG, PBK, DTL, UBD, ISX, SKA1, PI15, BUB1B, SLC7A11, MTFR2, GPR158, CDCA8, CDCA5, SPOCK1, PRRG3, CEACAM20, IGSF3, TNFRSF4, GTSE1, TEX19, CDCA3, SCG2, MAGEB17, RRM2, DUSP9, SACK1D, LCN2, GABRE, SFRP4, POU2AF3, NXPH4, TTC39A, KIF14, CENPE, NCAPG, MKI67, SIX4, MYH4, SULT1C2, HOXC6, CDC45, TERT, CKAP2L, RUMY3, KCNK9, RTBDN, NEIL3, NQO1, OLFML2B, C5orf34, CDK1, PKMYT1, LY6H, MYO18B, TROAP, MCM2, LYPD1, CSMD2, EDIL3, AKR1B15, KCNE5, KRT20, TLCD3B, FATE1, PAEP, THBS4, AKR1B10, CENPW, UHRF1, CAPN11, GNAZ, HOXA13, EZH2, KIF2C, HJURP, ERCC6L, DCAF4L1, UPK3A, KIF20A, LRRC1, FBXO43, DKK1, CEP55, RECQL4, SSX1, PITX1, NEK2, MATN3, TRIM50, COXFA4L2, AURKB, HOXD8, PRND, THY1, MYBPHL, CPA6, MAGEA3, ANLN, TMEM145, RASL12, KIF23, DIO2, RAD54L, CTNNA2, PHEX, CHAF1B, MAPT, RAB3B, NDC80, TESMIN, CDC20, EXO1, SCX, CSMD1, HOXD10, FOXM1, DIAPH3, EPS8L3, FOXS1, CDKN2A, HCN2, MMP11, MYO1A, IGF2BP3, SEPTIN3, MARCHF4, MELK, ALPI, SFN, ISL2, PAGE4, NUF2, TRIM54, EEF1A2, ORC6, WDR62, DEPDC1B, SPC24, POLQ, PPP2R2C, BLM, SLC2A5, TICRR, KIF18A, UNC13A, COL9A1, KIF15, BCAN, COL24A1, SIX1, HOXD9, STRA6
Column: DataSheet2.csv--Upregulated_Genes

Genes (167): HAO2, OIT3, CXCR1, SLITRK3, S100A12, PTH1R, CETP, MOGAT2, GHR, LRRN3, SAA2, RETREG1, PTGS2, ANGPTL6, EGR2, HSD17B13, KDM8, IL33R, TSLP, EGR1, CYP4A22, FOS, MRO, MT1F, CLEC1B, LRRC55, PITPNM3, PADI4, CLTRN, ECM1, NDST3, LCAT, INMT, SLITRK6, FAM180A, ESR1, CXCR2, DIRAS3, MFSD2A, CYP39A1, LGI1, NR4A3, FCN2, CPEB3, CYP1A2, RCAN1, EGR3, FAM163B, LILRA5, CTNNA3, CXCL14, CFP, NR4A1, PLAC8, FCN3, PHACTR3, CYP26A1, APOF, PVALB, SLC25A47, MT1M, CLEC4M, PROK2, ST8SIA6, DNASE1L3, C9, NRXN1, TIMD4, CYP4A11, BMP5, SERPINE1, KCNN2, GRIN2B, ANKRD55, TMEM26, SFRP1, SIGLEC11, CYP2C19, FOSB, RANBP3L, RND3, HHIP, DCN, NPY1R, SLC17A8, ADGRG7, MT1X, ADRA2B, SAA2-SAA4, SLC22A1, COLEC10, DACH1, CYP2C8, GNAO1, MT1E, PZP, ADAMTS13, NNMT, AMPD1, BCO2, LPA, COL6A6, PCK1, KBTBD11, VIPR1, CCBE1, SOCS2, EHD3, TCIM, CYP2B6, PHLDA1, CD5L, NTF3, CNDP1, CHRM2, MT1G, NAT2, CLEC4G, KIF19, BMPER, IGFALS, MARCO, AVPR1A, STAB2, SLC22A10, TTC36, GPM6A, UROC1, CRHBP, FREM2, MT2A, ITLN1, HAMP, NXF3, GLP2R, SPSB4, EPCIP, CWH43, LRRC19, ACKR5, CCL23, LRAT, GYS2, C14orf180, LYVE1, FPR2, AADAT, INS-IGF2, RET, AMHR2, ST6GAL2, SOCS3, HMGCLL1, TPPP2, ADH4, LIFR, CALN1, MT1H, P2RY12, DBH, ADRA1A, NUDT10, CXCL12, CSRNP1, COL25A1, PDZRN4, SYT9
Column: DataSheet2.csv--Downregulated_Genes

Paper: PMC11959017
